Paper: PMC9941631
Source: Rummagene, which extracts columns of genes from supplementary tables. Genes are given as human symbols even where the study used another organism, and not in the table's order.

Column: Table_1.xlsx-TPAversusVehicle-Probe_Name; Table_1.xlsx-TPA_RGRN-305versusTPA-Probe_Name; Table_1.xlsx-RGRNversusVehicle-Probe_Name
Caption: all genes with their relative gene expression (fold ratio) and q-values are available in **Table S1**  Click here for additional data file
Genes (268): ABL1, ADA, AHR, APP, ARG2, ARHGDIB, ATG10, ATG12, ATG16L1, ATG5, ATG7, B2M, BAX, BCAP31, BCL10, BCL2L11, BCL3, BCL6, BID, BLNK, BST1, BST2, C1QBP, C1R, C1S, C3, CASP1, CASP2, CASP3, CASP8, CCL20, CCL4, CCL5, CCND3, CD164, CD1D, CD24, CD274, CD276, CD40, CD44, CD46, CD58, CD59, CD70, CD81, CD82, CD83, CD9, CD99, CDKN1A, CEACAM1, CEACAM6, CEBPB, CFB, CFH, CHUK, CISH, CRADD, CSF2, CTNNB1, CTSC, CTSS, CUL9, CX3CL1, CXCL1, CXCL10, CXCL11, CXCL2, CXCL8, DEFB103B, DPP4, DUSP4, EBI3, EGR1, ELP1, ETS1, FADD, FAS, FCGRT, FKBP5, FN1, FYN, GBP1, GPI, HFE, HLA-A, HLA-B, HLA-C, HLA-DMA, HLA-DOB, HLA-DQB1, HRAS, ICAM1, ICAM3, ICOSLG, IFI16, IFI35, IFIH1, IFIT2, IFITM1, IFNAR1, IFNAR2, IFNGR1, IGF2R, IKBKB, IKBKE, IKBKG, IKZF2, IL13RA1, IL15, IL18, IL18R1, IL1A, IL1B, IL1R1, IL1R2, IL1RAP, IL1RN, IL20, IL2RB, IL2RG, IL32, IL33R, IL4R, IL6R, IL6ST, IL7R, ILF3, IRAK1, IRAK2, IRAK4, IRF1, IRF3, IRF5, IRF7, ITGA4, ITGA5, ITGA6, ITGAE, ITGB1, ITGB2, JAK1, JAK2, LAMP3, LGALS3, LIF, LITAF, LTA, LTB4R, LTB4R2, LTBR, LY96, MAF, MALT1, MAP4K2, MAP4K4, MAPK1, MAPK11, MAPK14, MAPKAPK2, MBP, MCL1, MIF, MME, MR1, MUC1, MX1, MYD88, NFATC1, NFATC3, NFIL3, NFKB1, NFKB2, NFKBIA, NFKBIZ, NOD1, NOD2, NOTCH1, NOTCH2, NT5E, PDCD1LG2, PDCD2, PDGFB, PDGFRB, PLAAT4, PLAU, PLAUR, PML, POLR1G, POU2F2, PRDM1, PRKCD, PSMB10, PSMB5, PSMB7, PSMB8, PSMB9, PSMC2, PSMD7, PTAFR, PTGER4, PTGS2, PTK2, PTPN2, PTPN6, PYCARD, RAF1, RELA, RELB, RTRAF, RUNX1, S100A8, S100A9, SERPING1, SIGIRR, SKI, SLAMF7, SLC2A1, SMAD3, SMAD5, SOCS1, SRC, STAT1, STAT2, STAT3, STAT4, STAT5A, STAT5B, STAT6, STING1, SYK, TAP1, TAP2, TAPBP, TBK1, TCF4, TFRC, TGFB1, TGFBI, TGFBR1, TGFBR2, THY1, TICAM1, TLR1, TLR2, TLR3, TNF, TNFAIP3, TNFAIP6, TNFRSF10C, TNFRSF11A, TNFRSF14, TNFSF10, TNFSF12, TNFSF15, TNFSF4, TOLLIP, TP53, TRAF1, TRAF2, TRAF3, TRAF4, TRAF5, TRAF6, TYK2, UBE2L3, XBP1
